Paper: PMC11537678
Gene lists read by software from the paper's tables and supplementary files (Rummagene). Names were converted to human gene symbols, whatever the organism studied; row order is not kept.

Column: ArchRheumatol-2024-39-331.nxml-Table_1-Gene
Genes (15): CARD14 CDC42 COPA IFIH1 IKBKG IL1RN IL36RN LACC1 NLRC4 NLRP1 NOD2 OTULIN STING1 TNFAIP3 TREX1
